Paper: PMC8223526
Source: Rummagene, which extracts columns of genes from supplementary tables. Genes are given as human symbols even where the study used another organism, and not in the table's order.

Column: 41576_2021_Article_378.nxml--Genes
Caption: cycle. These include entry inhibitors, which prevent the binding of the viral spike protein gp**1**  Genetic variants known to affect the pharmacokinetics of anti-HIV drugsHLA-BUGT1A1CYP2A6CYP2B6CYP2C9, CYP2C19ABCC2, CYP3ASLCO1B1
Genes (5): CYP2A6, CYP2B6, HLA-B, SLCO1B1, UGT1A1
